Paper: PMC9019217
Gene lists read by software from the paper's tables and supplementary files (Rummagene). Names were converted to human gene symbols, whatever the organism studied; row order is not kept.

Column: main.nxml--Gene
Caption: PSEN2RAF1RIT1SCN10ASCNN1GSEPN1SHOC2SLC25A4TAZTCAPTMEM70TNNI3TPM1TTRXKSLC22A5SOS1TBX20TGFB3TMPOTNNI3KTSFMVCLSRLTBX5TMEM43TNNC1TNNT2TTNVCPPTPN11RANGRFRRAGCSCN5ASCO2SGCDSLC25A20SCNN1B
Genes (39): BRAF SDHA GATAD1 MYOZ2 KCNA5 OBSCN JPH2 LAMP2 AARS2 DSG3 DPP6 NOS1AP GLA PKP2 CHRM2 MYL3 ALMS1 CPT2 DNAJC19 MYH6 FHL1 DYSF MYBPC3 LZTR1 KLHL9 CAV3 ANO5 ACTN2 FXN ACADVL GUSB CAVIN1 MEGF10 CTNNA3 MTM1 NEBL PRDM16 HRAS FKTN

Column: main.nxml--Gene_1
Caption: PSEN2RAF1RIT1SCN10ASCNN1GSEPN1SHOC2SLC25A4TAZTCAPTMEM70TNNI3TPM1TTRXKSLC22A5SOS1TBX20TGFB3TMPOTNNI3KTSFMVCLSRLTBX5TMEM43TNNC1TNNT2TTNVCPPTPN11RANGRFRRAGCSCN5ASCO2SGCDSLC25A20SCNN1B
Genes (39): CRYAB LDB3 DSP COX15 GJA1 MYPN GAA ANK2 EMD MYF6 ACTA1 SGCG BAG3 DES MAP2K1 RBM20 ILK CFL2 ABCC9 DSC2 NEXN MTO1 KRAS DNM2 HCN4 MYH7 GLB1 PLEC CALR3 PABPN1 MIB1 MYLK2 PRKAG2 FHL2 KCND3 AGK JUP FLNC NPPA

Column: main.nxml--Gene_2
Caption: PSEN2RAF1RIT1SCN10ASCNN1GSEPN1SHOC2SLC25A4TAZTCAPTMEM70TNNI3TPM1TTRXKSLC22A5SOS1TBX20TGFB3TMPOTNNI3KTSFMVCLSRLTBX5TMEM43TNNC1TNNT2TTNVCPPTPN11RANGRFRRAGCSCN5ASCO2SGCDSLC25A20SCNN1B
Genes (38): DMD EYA4 RYR2 CSRP3 CPT1A CHKB NF1 ACAD9 DSG2 CASQ2 HFE LMNA LAMA4 MYH2 GJA5 MYBPC1 GNE BIN1 KBTBD13 PLN ANKRD1 ACTC1 PSEN1 MAP2K2 ISCU DOLK MSTN FHOD3 MYL2 NRAS FOXRED1 GATA4 DTNA AGL NEB KCNJ8 PDLIM3 MYOT

Column: main.nxml--Gene_3
Caption: PSEN2RAF1RIT1SCN10ASCNN1GSEPN1SHOC2SLC25A4TAZTCAPTMEM70TNNI3TPM1TTRXKSLC22A5SOS1TBX20TGFB3TMPOTNNI3KTSFMVCLSRLTBX5TMEM43TNNC1TNNT2TTNVCPPTPN11RANGRFRRAGCSCN5ASCO2SGCDSLC25A20SCNN1B
Genes (37): RRAGC TNNI3K TBX20 VCP SCN5A RAF1 SRL TPM1 SHOC2 TTN VCL SCN10A SLC25A4 SCNN1B TGFB3 TCAP XK TSFM TMPO PTPN11 SLC25A20 TTR SLC22A5 PSEN2 TMEM70 TBX5 TNNT2 TNNI3 TMEM43 SGCD RIT1 SELENON SCNN1G RANGRF SOS1 TNNC1 SCO2
